Gene lists read by software from the paper's tables and supplementary files (Rummagene). Names were converted to human gene symbols, whatever the organism studied; row order is not kept.

Genes (11): MMP2, VEGFA, FGF2, VEGFC, CXCL2, VEGFB, CXCL8, IL12A, VEGFD, PDGFB, CXCL12
Column: nutrients-08-00611.nxml--Genes
Caption: several angiogenic genes were downregulated in cells treated with VEGF-A in combination with PGJ (**Table 2**)  Effect of 6% PGJ on the expression levels of angiogenic genes in HBMEC. Reported data are expressed by relative quantification (fold change) using a 2−ΔΔCt method. VEGF-A treated cells was of the controlVEGFADAMST1CXCL12CXCL2FGF2FIGFIL12AIL8MMP2PDGFBVEGFBVEGFC

Paper: PMC5083999
